Source: Rummagene, which extracts columns of genes from supplementary tables. Genes are given as human symbols even where the study used another organism, and not in the table's order.

Genes (9): CDKN2A, SFRP1, SSTR2, MEN1, PTEN, VHL, TP53, DAXX, RASSF1
Column: ijms-25-01331.nxml-Table_1-Signaling_Molecules

Paper: PMC10816436
